Source: Rummagene, which extracts columns of genes from supplementary tables. Genes are given as human symbols even where the study used another organism, and not in the table's order.

Genes (9): ASAP1, DHX40, SHANK2, CHST15, CNTN1, SYNGAP1, TYW1B, POLE4, CALN1
Column: vbaf268.nxml-Table_2-Gene_name; vbaf268.nxml-Table_3-Gene

Paper: PMC12627407
